Paper: PMC5713252
Gene lists read by software from the paper's tables and supplementary files (Rummagene). Names were converted to human gene symbols, whatever the organism studied; row order is not kept.

Column: ijms-18-02282.nxml--Primers
Caption: used as an internal control. Primer sequences of the target genes are presented in **Table 1**  Sequences of primers used for semi-quantitative RT-PCRCOX-2iNOSTNF-αIL-1βIL-6IL-10VEGFGAPDH
Genes (5): VEGFA IL6 GAPDH PTGS2 IL10
